Gene lists read by software from the paper's tables and supplementary files (Rummagene). Names were converted to human gene symbols, whatever the organism studied; row order is not kept.

Genes (15): CD36 CD200 CD274 CD163 CD44 MCAM NT5E PTPRC CD34 PDGFRB CD248 NGFR CD276 THY1 CD14
Column: 13287_2016_Article_370.nxml--Antibody
Caption: Cells were harvested from culture, and approximately **1**  List of antibodies used for flow cytometry validationCD163CD140BCD248CD146CD200CD36CD34CD44CD276CD271CD105CD73CD90CD274CD14HLA-ABCHLA-DRCD45

Genes (63): NGFR CD72 CD44 CD55 KIT CD59 CD82 GAPDH FAS AKT1 NRP1 CD276 IGSF8 CD36 ITGB3 BSG CD302 CD83 ITGA1 CD99L2 CD320 MCAM CD46 THY1 ITGA3 CD68 CD40 CD151 CD47 NECTIN2 ANPEP CD109 CD248 CD163 CD226 ALCAM CD99 PTPRC CD9 CD200 CD200R1 PVR BCAM ICAM1 NT5E PECAM1 ITGB1 NCAM1 ITGA10 CD274 CD63 CD81 ITGA5 CD14 ITGA8 CD24 CD69 CD58 ITGA11 ITGAV CD53 CD164 CD34
Column: 13287_2016_370_MOESM1_ESM.xlsx-Sheet1-qPCR_Primer

Genes (70): CD302 ITGA11 CD81 CD82 TFRC NECTIN2 NCAM1 CD226 CD40 ITGA8 ITGA5 ITGA1 NT5E CD63 ITGB3 FAS ITGA10 CD68 ITGA3 MCAM CD99 PECAM1 CD109 CD164 CD248 ANPEP CD9 AKT1 FUT4 CD83 SIRPA CD46 NRP1 CD53 PDGFRB VCAM1 CD44 CD36 CD55 CD24 CD59 BSG ALCAM PVR IGSF8 ITGA2 PTPRC BCAM CD72 GAPDH ICAM1 CD320 CD34 ITGB1 CD58 THY1 CD274 CD200 ENG CD200R1 CD99L2 CD276 CD47 ITGAV CD163 SLC3A2 CD69 NGFR CD14 KIT
Column: 13287_2016_370_MOESM1_ESM.xlsx-Sheet1-GeneID

Paper: PMC4982273
